Paper: PMC3408799
Source: Rummagene, which extracts columns of genes from supplementary tables. Genes are given as human symbols even where the study used another organism, and not in the table's order.

Column: v1.xml-Table_1-Official_Gene_Symbol
Genes (6): CXXC5 FASTK MYL3 NR4A1 TPM2 XIRP1

Column: v1.xml-Table_2-VIP
Genes (5): CXXC5 FASTK MYL3 TPM2 XIRP1
